Paper: PMC3464621
Source: Rummagene, which extracts columns of genes from supplementary tables. Genes are given as human symbols even where the study used another organism, and not in the table's order.

Column: 1471-2164-13-273-S1.xls-Table_S2-Unnamed_9
Caption: Overall, 4,279 CNVs were assessed by PennCNV on **1**  Additional file 1 Table S1. Information of 382 identified CNVRs and their distributions in the four populations. Additional file 1: Table S2. Information of genes in the identified CNVRs and their comparison with Human Database of Genomic Variants. Additional file 1: Table S3. Gene ontology (GO) analyses of genes in the identified CNVRs. Additional file 1: Table S4. Pathway analyses of genes in the identified CNVRs. Additional file 1: Table S5. Previously reported QTLs overlapped with identified CNVRs. Additional file 1: Table S6. Information and the primers used in qPCR analyses of the 18 CNVRs chosen to be validated. Additional file 1: Table S7. Comparison between identified CNVRs and those of previous reports of pig CNVs. Additional file 1: Table S8. Pig Ensembl gene IDs and their orthologous mouse IDs. Additional file 1: Table S9. Functions of the genes validated to be copy number variable by qPCR assay [52-65]  Click here for a file
Genes (972): AADAT, ABCA13, ABCC1, ABCC4, ABHD15, ACBD4, ACP2, ACRBP, ACTR1A, ACTR3, ACYP1, ADAM15, ADISSP, ADORA2A, AGFG2, AK1, ALAS1, ALDH16A1, ALG14, ALOXE3, ANAPC15, ANAPC16, ANAPC5, ANKFY1, ANKRD13B, ANKRD22, ANKRD34B, ANKRD35, ANKRD52, ANP32B, AOPEP, AP5S1, APBB1, APIP, ARFGAP2, ARHGAP21, ARHGAP39, ARHGEF2, ARHGEF39, ARIH2, ARL17B, ARMC9, ARVCF, ASAH1, ASRGL1, ASXL3, ATAD1, ATG16L2, ATIC, ATOSB, ATP5MK, ATXN7L3, AVPI1, B3GALT4, B3GNT7, BAIAP2L2, BANK1, BAP1, BAX, BBS1, BBS5, BCAN, BCL2L1, BCL2L12, BCL2L2, BCL3, BCR, BDH1, BEND3, BEST4, BGLAP, BIN3, BLOC1S1, BMPR2, BOLA1, BRCA2, BRD2, BTAF1, BTBD18, BTBD19, BTN1A1, BTN2A2, BTRC, C1QL1, C1R, C1RL, C1S, C22orf15, C2orf72, C3orf18, C5, C5orf34, C5orf58, C8orf33, C8orf82, CA11, CA9, CABIN1, CALHM3, CALHM4, CAMK2G, CAMKK2, CAMTA2, CAPN1, CARF, CARMIL3, CAVIN3, CBLC, CC2D2A, CC2D2B, CCDC107, CCDC157, CCDC3, CCNG1, CD27, CD34, CD4, CD63, CD72, CD9, CDC25B, CDC42EP2, CDC45, CDCA3, CDK2, CDR2L, CENPB, CEP44, CFAP210, CFAP91, CFL1, CGB8, CHCHD1, CHCHD10, CHD2, CHD4, CHMP4A, CIAO1, CIC, CIMIP2B, CIPC, CLCA4, CLCN7, CLDN18, CLDN23, CLP1, CLPTM1, CLUH, CMKLR2, CMTM5, CNFN, CNGA4, CNPY2, CNPY3, CNTNAP5, COL11A2, COL4A3, COL7A1, COMMD5, COMT, COPS7A, COQ10A, COX11, CPEB3, CPNE6, CRABP2, CRAMP1, CRAT, CRB1, CRHR1, CS, CSGALNACT1, CSGALNACT2, CSTF2T, CUEDC1, CUEDC2, CUL7, CYB561D2, CYB5D2, CYLD, CYP2C19, CYP2D6, CYP2U1, CYTH1, DAAM1, DALRD3, DARS1, DAXX, DBP, DCAF11, DCAKD, DCST1, DCST2, DDB2, DDIT4, DDT, DDX60, DERL3, DGKA, DHDH, DKK1, DLC1, DLG1, DLGAP4, DNAAF19, DNAJB12, DNAJB4, DNAJC14, DNAJC15, DOCK2, DOLPP1, DPF2, DPP3, DRC11, DUSP19, DUSP2, DUSP7, DYNLT4, EEF1B2, EEF1D, EEF1G, EEIG1, EFEMP2, EFNA1, EFNA3, EFNA4, EFS, EFTUD2, EHBP1L1, EIF2B2, EMC9, EMILIN2, EML3, EMP1, ENG, ENKUR, EPCIP, ERBB3, ERBB4, ERF, ESYT1, ETS2, EXOC3L4, EXOC6, FAABTP, FAM117B, FAM13C, FAM167B, FAM171A1, FAM187A, FAM3B, FAM43A, FAM89B, FANCG, FASTKD1, FBN2, FBXO16, FBXO8, FBXW2, FCGRT, FCHSD2, FGF10, FITM1, FLAD1, FLT3LG, FN1, FOS, FOXH1, FOXI1, FPGS, FRMD3, FRMD8, FRY, FTL, FUT2, GAPDH, GDF11, GFAP, GFRA4, GGT1, GGT5, GGT6, GHDC, GINS2, GIT1, GLRA1, GLYCTK, GMPS, GNAI2, GNB3, GNMT, GNPNAT1, GOLIM4, GPR162, GPR39, GPR87, GPT, GRIK3, GRK5, GSDMD, GSE1, GSK3A, GTPBP8, GUCD1, GYS1, H1-1, H1-2, H1-3, H1-6, H2AC11, H2AC20, H2AC21, H2AC6, H2BC11, H2BC12, H2BC15, H2BC18, H2BC21, H2BC5, H3C12, H3C4, H4C16, HADH, HAPLN2, HDGF, HECTD3, HERC2, HES7, HFE, HHEX, HIGD1B, HJV, HLA-DMA, HLA-DMB, HLA-DOA, HM13, HMMR, HOXA10, HOXA11, HOXA7, HOXA9, HOXB1, HOXB2, HOXB3, HPGD, HPX, HRC, HS6ST1, HSBP1L1, HSD17B8, HSPA12B, HSPA13, HTR2B, HYAL1, HYAL2, HYAL3, ICA1L, IFFO1, IFITM1, IFITM5, IFT140, IGFBP6, IGSF10, IGSF11, IGSF23, IGSF5, IKZF2, IKZF4, IL17B, IL18BP, IL1R1, IL23A, IL25, IL34, INCA1, INCENP, ING4, INO80D, INTS2, IP6K2, IPO4, IQGAP3, IRF2BP2, IRF2BPL, IRF3, IRF9, IRS1, ISG20L2, ITGA10, ITGA3, ITGA7, ITGB7, JPT2, KASH5, KAT5, KBTBD4, KCNK7, KCTD2, KHDC4, KIF18B, KIF20B, KIF2C, KLHDC3, KLHL41, KRABD3, LAG3, LAMTOR1, LAMTOR2, LCK, LCP2, LENEP, LHFPL2, LIN7B, LIPG, LIPI, LIPK, LIPM, LIPN, LMNA, LONRF1, LPAR5, LRCH4, LRRC14, LRRC23, LRRC24, LRRC51, LRRC75B, LSG1, LSMEM2, LTBP3, LTBR, LYPD1, LYSMD1, MADD, MALRD1, MAMSTR, MAP2, MARVELD1, MAVS, MBL2, MBNL1, MCFD2, MEA1, MED12L, MED19, MEGF8, MEGF9, MELTF, METTL16, METTL25B, MEX3A, MFAP3L, MIER1, MIF, MIGA2, MINPP1, MLF2, MLH3, MME, MMP11, MMP19, MNT, MOGAT2, MREG, MROH6, MRPL24, MRPS23, MSR1, MSS51, MTA2, MTFP1, MTMR11, MTRES1, MTSS2, MTUS1, MUS81, MX2, MYADM, MYBBP1A, MYL6B, MYLK4, MYOZ1, MYPN, N4BP2L1, N4BP2L2, NABP2, NAIF1, NALCN, NANS, NCAPD2, NCBP2, NCKAP1, NCKAP5, NCKIPSD, NDST2, NDUFAF3, NDUFS1, NDUFS3, NEDD8, NEDD8-MDP1, NEK1, NEK9, NENF, NFATC4, NGDN, NIFK, NLRP12, NLRP6, NMT1, NMUR1, NNT, NOP16, NOP2, NOSIP, NPRL2, NR1H3, NRL, NSF, NTN5, NUCB1, NUCLEOLIN, NUDCD2, NUDT17, NYAP2, OAZ2, OLFM3, OR11A1, OR12D3, OR14J1, OR1D2, OR1J4, OR1L6, OR1L8, OR2B3, OR2J3, OR4B1, OR4C5, OR4K1, OR4K15, OR4K2, OR4K5, OR4P4, OR4S1, OR4S2, OR4X1, OR4X2, OR51A4, OR51L1, OR52E2, OR52J3, OR5AK2, OR5AP2, OR5AS1, OR5C1, OR5D18, OR5F1, OR5K3, OR5L2, OR5M3, OR5T2, OR5V1, OR6C2, OR6C4, OR6C6, OR6C65, OR6C68, OR6C75, OR6C76, OR7D4, OR8H2, OR8I2, OR8K1, OR8K5, OR9G1, OR9G4, ORMDL2, OVOL1, P2RY1, P2RY12, P2RY13, P2RY14, P3H3, P4HTM, PA2G4, PABPN1, PACC1, PACSIN3, PAFAH1B1, PAFAH1B3, PAN2, PANK1, PAPSS2, PAQR6, PARS2, PBXIP1, PCDH15, PCDH17, PCDH9, PCK2, PCM1, PCNP, PCNX3, PCOLCE2, PCYOX1L, PDCD10, PDCD11, PDCD4, PDGFRL, PDHX, PDS5B, PER1, PERM1, PEX11B, PEX6, PFDN6, PFKFB4, PGF, PGGHG, PHF19, PHF7, PHOSPHO2, PHYHIPL, PI4KB, PIANP, PIAS3, PICK1, PIGO, PIGZ, PIH1D1, PIP5K1A, PIP5KL1, PLA2G12A, PLA2G6, PLAU, PLCD3, PLCE1, PLEKHG6, PLEKHM1, PLK3, PLOD2, PLSCR4, PLSCR5, PLXDC2, PLXNA2, PLXND1, PMEL, PMF1, PMVK, PNOC, POC1A, POFUT4, POLA2, POLR3C, POLR3GL, POSTN, POU1F1, PPIG, PPM1F, PPM1M, PPP1R15A, PPP1R16A, PPP1R3E, PPP2R5A, PPP2R5D, PPP3CB, PRDX3, PRKAR2A, PRKG1, PRPSAP1, PRR12, PRR19, PRRG2, PRTFDC1, PRXL2A, PSD, PSMB9, PSMC3, PSMC6, PSMD1, PSMD5, PSME1, PSME2, PTEN, PTGR2, PTH2, PTMS, PTPA, PTPMT1, PTRH1, PTX4, PYCR3, PYGO2, PYM1, RAB14, RAB21, RAB25, RAB30, RABGAP1L, RAP2B, RAPSN, RARG, RASGEF1A, RASSF1, RBM11, RBM20, RBPMS2, RDH5, REC8, RELA, REM1, RET, RFC3, RFX5, RGL2, RING1, RMP64, RNASEH2C, RNF121, RNF215, RNF220, RNF222, RNF31, RNF41, RNFT1, RNLS, ROBO2, RPE, RPL24, RPL8, RPRM, RPS18, RPS4X, RPS6KB1, RPS6KL1, RPS8, RRAS, RUNDC3A, RUSC2, RUVBL2, RWDD1, RXFP4, RXRA, RXRB, RYR2, SAMD14, SAMSN1, SAP25, SARNP, SCAF1, SCARB1, SCEL, SCGB2A2, SCN2A, SCNN1A, SCYL1, SEC14L2, SEC14L3, SEC24C, SELENBP1, SEMA3F, SEMA3G, SEMA4A, SEMA5A, SERPINA3, SERPINI1, SERPINI2, SF3A1, SF3B3, SF3B4, SGMS1, SGMS2, SGSM2, SH2D4A, SH2D4B, SH3GLB2, SH3PXD2A, SHC1, SHISA5, SIGLEC1, SIPA1, SIT1, SLAIN1, SLC16A7, SLC16A8, SLC17A7, SLC22A17, SLC25A20, SLC25A44, SLC25A45, SLC26A6, SLC2A11, SLC33A2, SLC35G1, SLC38A5, SLC39A5, SLC39A7, SLC66A2, SLC68A1, SLC9A9, SLITRK5, SMARCB1, SMARCC2, SMG5, SMG6, SMIM19, SMPD1, SMTNL2, SMYD3, SNRPD3, SNRPN, SNX14, SNX32, SORBS2, SOX14, SPACDR, SPAG16, SPARC, SPATA3, SPECC1L, SPEF1, SPIDR, SPNS2, SPNS3, SPPL2C, SPSB2, SRR, SRSF1, SSB, SSR2, SSX2IP, ST6GALNAC4, ST6GALNAC6, STAMBPL1, STARD10, STARD7, STAT2, STMN4, STOM, STOML2, STT3B, STXBP4, STYX, SUFU, SUOX, SV2A, SYNCRIP, SYNE1, SYNPO2L, TANGO2, TAOK1, TAP1, TAPBP, TAPBPL, TBC1D10A, TBL1XR1, TCF7L2, TEKT1, TEKT3, TELO2, TESK1, TFCP2L1, TGM6, TIGD3, TIMP2, TIPE2, TLN1, TLR9, TM9SF1, TMCC1, TMED10, TMEM115, TMEM127, TMEM145, TMEM198, TMEM204, TMEM44, TMEM53, TMEM89, TMOD4, TMT1B, TMUB2, TMX2, TNFAIP2, TNFRSF1A, TNKS2, TNS2, TOM1L1, TOP3B, TP53I13, TPI1, TPM2, TRAF1, TRAPPC3L, TRIM14, TRIM3, TRIM35, TRMT10C, TRMT9B, TRPC1, TRPC4, TSC22D4, TSN, TSPAN14, TSR1, TTC22, TTC4, TTC7A, TUBD1, TULP2, TUSC2, TUT1, TWF2, TXLNA, TXN2, TXNL4A, TXNRD2, U2SURP, UBE2G1, UBQLN4, UBR3, UBTF, UCN2, UFD1, UGGT1, UNC80, UPB1, UQCRC1, UROD, USP36, USP5, USP54, VAMP1, VAMP2, VEZF1, VMP1, VPREB3, VPS28, VPS52, VPS72, WDR12, WDR46, WDR49, WDR6, WDR70, WDR82, YPEL4, ZAR1L, ZBTB11, ZBTB22, ZC2HC1C, ZC3H10, ZC3H3, ZDHHC24, ZDHHC5, ZFHX2, ZFP36L2, ZFTRAF1, ZMIZ1, ZMYND10, ZNF250, ZNF34, ZNF384, ZNF395, ZNF609, ZNF687, ZNF7, ZNF70, ZNF740, ZNRD2, ZP4, ZSWIM5, ZSWIM8

Column: 1471-2164-13-273-S1.xls-Table_S2-Unnamed_10
Genes (991): AADAT, ABCA13, ABCC1, ABCC4, ABHD15, ACBD4, ACP2, ACRBP, ACTR1A, ACTR3, ACYP1, ADAM15, ADISSP, ADORA2A, AGFG2, AK1, ALAS1, ALDH16A1, ALG14, ALOXE3, ANAPC15, ANAPC16, ANAPC5, ANKFY1, ANKRD13B, ANKRD22, ANKRD34B, ANKRD35, ANKRD52, ANP32B, AOPEP, AP5S1, APBB1, APIP, ARFGAP2, ARHGAP21, ARHGAP39, ARHGEF2, ARHGEF39, ARIH2, ARL17B, ARMC9, ARVCF, ASAH1, ASRGL1, ASXL3, ATAD1, ATG16L2, ATIC, ATOSB, ATP5MK, ATXN7L3, AVPI1, B3GALT4, B3GNT7, BAIAP2L2, BANK1, BAP1, BAX, BBS1, BBS5, BCAN, BCL2L1, BCL2L12, BCL2L2, BCL3, BCR, BDH1, BEND3, BEST4, BGLAP, BIN3, BLOC1S1, BMPR2, BOLA1, BRCA2, BRD2, BTAF1, BTBD18, BTBD19, BTN1A1, BTN2A2, BTRC, C1QL1, C1R, C1RL, C1S, C22orf15, C2orf72, C3orf18, C5, C5orf34, C5orf58, C8orf33, C8orf82, CA11, CA9, CABIN1, CALHM3, CALHM4, CAMK2G, CAMKK2, CAMTA2, CAPN1, CARF, CARMIL3, CAVIN3, CBLC, CC2D2A, CC2D2B, CCDC107, CCDC157, CCDC3, CCNG1, CD27, CD34, CD4, CD63, CD72, CD9, CDC25B, CDC42EP2, CDC45, CDCA3, CDK2, CDR2L, CENPB, CEP44, CFAP210, CFAP91, CFL1, CGB1, CHCHD1, CHCHD10, CHD2, CHD4, CIAO1, CIC, CIMIP2B, CIPC, CLCA4, CLCN7, CLDN18, CLDN23, CLP1, CLPTM1, CMKLR2, CMTM5, CNFN, CNGA4, CNPY2, CNPY3, CNTNAP5, COL11A2, COL4A3, COL7A1, COMMD5, COMT, COPS7A, COQ10A, COX11, CPEB3, CPNE6, CRABP2, CRAMP1, CRAT, CRB1, CRHR1, CS, CSGALNACT1, CSGALNACT2, CSTF2T, CUEDC1, CUEDC2, CUL7, CYB561D2, CYB5D2, CYLD, CYP2C19, CYP2D6, CYP2U1, CYTH1, DAAM1, DALRD3, DARS1, DAXX, DBP, DCAF11, DCAKD, DCST1, DCST2, DDB2, DDIT4, DDT, DDX60, DERL3, DGKA, DHDH, DKK1, DLC1, DLG1, DLGAP4, DNAAF19, DNAJB12, DNAJB4, DNAJC14, DNAJC15, DOCK2, DOLPP1, DPF2, DPP3, DRC11, DUSP19, DUSP2, DUSP7, DYNLT4, EEF1B2, EEF1D, EEF1G, EEIG1, EFEMP2, EFNA1, EFNA3, EFNA4, EFS, EFTUD2, EHBP1L1, EIF2B2, EMC9, EMILIN2, EML3, EMP1, ENG, ENKUR, EPCIP, ERBB3, ERBB4, ERF, ESYT1, ETS2, EXOC3L4, EXOC6, FAABTP, FAM117B, FAM13C, FAM167B, FAM171A1, FAM187A, FAM3B, FAM43A, FAM89B, FANCG, FASTKD1, FBN2, FBXO16, FBXO8, FBXW2, FCGRT, FCHSD2, FGF10, FITM1, FLAD1, FLT3LG, FN1, FOS, FOXH1, FOXI1, FPGS, FRMD3, FRMD8, FRY, FTL, FUT2, GAPDH, GDF11, GFAP, GFRA4, GGNBP2, GGT1, GGT5, GGT6, GHDC, GINS2, GIT1, GLRA1, GLYCTK, GMPS, GNAI2, GNB3, GNMT, GNPNAT1, GOLIM4, GPR162, GPR39, GPR87, GPT, GRIK3, GRK5, GSDMD, GSE1, GSK3A, GSTT1, GTPBP8, GUCD1, GYS1, H1-1, H1-2, H1-3, H1-6, H2AC11, H2AC14, H2AC17, H2AC20, H2AC21, H2AC6, H2AC8, H2BC11, H2BC12, H2BC15, H2BC18, H2BC21, H2BC3, H2BC5, H2BC9, H3C12, H3C4, H4C13, H4C16, H4C4, H4C9, HADH, HAPLN2, HDGF, HECTD3, HERC2, HES7, HFE, HHEX, HIGD1B, HJV, HLA-DMA, HLA-DMB, HLA-DOA, HM13, HMMR, HOXA10, HOXA11, HOXA7, HOXA9, HOXB1, HOXB2, HOXB3, HPGD, HPX, HRC, HS6ST1, HSBP1L1, HSD17B8, HSPA12B, HSPA13, HTR2B, HYAL1, HYAL2, HYAL3, ICA1L, IFFO1, IFITM1, IFITM5, IFT140, IGFBP6, IGSF10, IGSF11, IGSF23, IGSF5, IKZF2, IKZF4, IL17B, IL18BP, IL1R1, IL23A, IL25, IL34, INCA1, INCENP, ING4, INO80D, INTS2, IP6K2, IPO4, IQGAP3, IRF2BP2, IRF2BPL, IRF3, IRF9, IRS1, ISG20L2, ITGA10, ITGA3, ITGA7, ITGB7, KASH5, KAT5, KBTBD4, KCNK7, KCTD2, KHDC4, KIF18B, KIF20B, KIF2C, KLHDC3, KLHL23, KLHL41, KRABD3, LAG3, LAMTOR1, LAMTOR2, LCK, LCP2, LENEP, LHFPL2, LIN7B, LIPG, LIPI, LIPK, LIPM, LIPN, LIX1L, LMNA, LONRF1, LPAR5, LRCH4, LRRC14, LRRC23, LRRC24, LRRC75B, LRTOMT, LSG1, LSMEM2, LTBP3, LTBR, LYPD1, LYSMD1, MADD, MALRD1, MAMSTR, MAP2, MARVELD1, MAVS, MBL2, MBNL1, MCFD2, MEA1, MED12L, MED19, MEGF8, MEGF9, MELTF, METTL16, METTL25B, MEX3A, MFAP3L, MIER1, MIF, MIGA2, MINPP1, MLF2, MLH3, MME, MMP11, MMP19, MNT, MOGAT2, MREG, MROH6, MRPL24, MRPS23, MSR1, MSS51, MTA2, MTFP1, MTMR11, MTRES1, MTSS2, MTUS1, MUS81, MX2, MYADM, MYBBP1A, MYH4, MYL6B, MYLK4, MYOZ1, MYPN, N4BP2L1, N4BP2L2, NABP2, NAIF1, NALCN, NANS, NCAPD2, NCBP2, NCKAP1, NCKAP5, NCKIPSD, NDST2, NDUFAF3, NDUFS1, NDUFS3, NEDD8, NEDD8-MDP1, NEK1, NEK9, NENF, NFATC4, NGDN, NIFK, NLRP12, NLRP6, NMT1, NMUR1, NNT, NOP16, NOP2, NOSIP, NPRL2, NR1H3, NRL, NSF, NTF4, NTN5, NUCB1, NUCLEOLIN, NUDCD2, NUDT17, NYAP2, OAZ2, OLFM3, OR11A1, OR12D2, OR12D3, OR14J1, OR1D2, OR1J4, OR1L6, OR1L8, OR2B3, OR2J3, OR4B1, OR4C16, OR4C5, OR4K1, OR4K15, OR4K2, OR4K5, OR4P4, OR4S1, OR4S2, OR4X1, OR4X2, OR51A4, OR51G1, OR51L1, OR52E2, OR52J3, OR5AK2, OR5AP2, OR5AS1, OR5C1, OR5D13, OR5D18, OR5F1, OR5K3, OR5L2, OR5M3, OR5T2, OR5V1, OR6C2, OR6C4, OR6C6, OR6C65, OR6C68, OR6C75, OR6C76, OR7D4, OR8H2, OR8I2, OR8K1, OR8K3, OR8K5, OR9G1, OR9G4, ORMDL2, OTUD7B, OVOL1, P2RY1, P2RY12, P2RY13, P2RY14, P3H3, P4HTM, PA2G4, PABPN1, PACC1, PACSIN3, PAFAH1B1, PAFAH1B3, PAN2, PANK1, PAPSS2, PAQR6, PARS2, PBXIP1, PCDH15, PCDH17, PCDH9, PCK2, PCM1, PCNP, PCNX3, PCOLCE2, PCYOX1L, PDCD10, PDCD11, PDCD4, PDGFRL, PDHX, PDS5B, PER1, PERM1, PEX11B, PEX6, PFDN6, PFKFB4, PGF, PGGHG, PHF19, PHF7, PHOSPHO2, PHYHIPL, PI4KB, PIANP, PIAS3, PICK1, PIGO, PIGZ, PIH1D1, PIP5K1A, PIP5KL1, PLA2G12A, PLA2G6, PLAU, PLCD3, PLCE1, PLEKHG6, PLEKHM1, PLK3, PLOD2, PLSCR4, PLSCR5, PLXDC2, PLXNA2, PLXND1, PMEL, PMF1, PMVK, PNOC, POC1A, POFUT4, POLA2, POLR3C, POLR3GL, POSTN, POU1F1, PPIG, PPM1F, PPM1M, PPP1R15A, PPP1R16A, PPP1R3E, PPP2R5A, PPP2R5D, PPP3CB, PRDX3, PRKAR2A, PRKG1, PRPSAP1, PRR12, PRR19, PRRG2, PRTFDC1, PRXL2A, PSD, PSMB9, PSMC3, PSMC6, PSMD1, PSMD5, PSME1, PSME2, PTEN, PTGR2, PTH2, PTMS, PTPA, PTPMT1, PTRH1, PTX4, PYCR3, PYGO2, PYM1, RAB14, RAB21, RAB25, RAB30, RABGAP1L, RAP2B, RAPSN, RARG, RASGEF1A, RASSF1, RBM11, RBM20, RBM8A, RBPMS2, RDH5, REC8, RELA, REM1, RET, RFC3, RFX5, RGL2, RING1, RMP64, RNASEH2C, RNF121, RNF215, RNF220, RNF222, RNF31, RNF41, RNFT1, RNLS, ROBO2, RPE, RPL24, RPL8, RPRM, RPS18, RPS4X, RPS6KB1, RPS6KL1, RPS8, RRAS, RUNDC3A, RUSC2, RUVBL2, RWDD1, RXFP4, RXRA, RXRB, RYR2, SAMD14, SAMSN1, SAP25, SARNP, SCAF1, SCARB1, SCEL, SCGB2A2, SCN2A, SCNM1, SCNN1A, SCYL1, SEC14L2, SEC14L3, SEC24C, SELENBP1, SEMA3F, SEMA3G, SEMA4A, SEMA5A, SERPINA3, SERPINI1, SERPINI2, SF3A1, SF3B3, SF3B4, SGMS1, SGMS2, SGSM2, SH2D4A, SH2D4B, SH3GLB2, SH3PXD2A, SHC1, SHISA5, SIGLEC1, SIPA1, SIT1, SLAIN1, SLC16A7, SLC16A8, SLC17A7, SLC22A17, SLC25A20, SLC25A44, SLC25A45, SLC26A6, SLC2A11, SLC33A2, SLC35G1, SLC38A5, SLC39A5, SLC39A7, SLC66A2, SLC68A1, SLC9A9, SLITRK5, SMARCB1, SMARCC2, SMG5, SMG6, SMIM19, SMPD1, SMTNL2, SMYD3, SNRPD3, SNRPN, SNX14, SNX32, SORBS2, SOX14, SPACDR, SPAG16, SPARC, SPATA3, SPECC1L, SPEF1, SPIDR, SPNS2, SPNS3, SPSB2, SRR, SRSF1, SSB, SSR2, SSX2IP, ST6GALNAC4, ST6GALNAC6, STAMBPL1, STARD10, STARD7, STAT2, STMN4, STOM, STOML2, STT3B, STXBP4, STYX, SUFU, SUOX, SV2A, SYNCRIP, SYNE1, SYNPO2L, TANGO2, TAOK1, TAP1, TAPBP, TAPBPL, TBC1D10A, TBL1XR1, TCF7L2, TEKT1, TEKT3, TELO2, TESK1, TFCP2L1, TGM6, TIGD3, TIMP2, TIPE2, TLN1, TLR9, TM9SF1, TMCC1, TMED10, TMEM115, TMEM127, TMEM145, TMEM198, TMEM204, TMEM44, TMEM53, TMEM89, TMOD4, TMT1B, TMUB2, TMX2, TNFAIP2, TNFRSF1A, TNKS2, TNS2, TOM1L1, TOP3B, TP53I13, TPI1, TPM2, TRAF1, TRAPPC3L, TRIM14, TRIM3, TRIM35, TRMT10C, TRPC1, TRPC4, TSC22D4, TSN, TSPAN14, TSR1, TTC22, TTC4, TTC7A, TUBD1, TULP2, TUSC2, TUT1, TWF2, TXLNA, TXN2, TXNIP, TXNL4A, TXNRD2, U2SURP, UBE2G1, UBQLN4, UBR3, UBTF, UCN2, UFD1, UGGT1, UNC80, UPB1, UQCRC1, UROD, USP36, USP5, USP54, VAMP1, VAMP2, VEZF1, VMP1, VPREB3, VPS28, VPS52, VPS72, WDR12, WDR46, WDR49, WDR6, WDR70, WDR82, YPEL4, ZAR1L, ZBTB11, ZBTB22, ZC2HC1C, ZC3H10, ZC3H3, ZDHHC24, ZDHHC5, ZFHX2, ZFP36L2, ZFTRAF1, ZMIZ1, ZMYND10, ZNF250, ZNF34, ZNF384, ZNF395, ZNF609, ZNF687, ZNF7, ZNF70, ZNF740, ZNHIT3, ZNRD2, ZP4, ZSWIM5, ZSWIM8

Column: 1471-2164-13-273.nxml--Unnamed_14
Caption: Quantitative real time PCR (qPCR) was used to validate 18 CNVRs chosen from the 38**2**  Results of quantitative real-time PCR analysis of the 12 confirmed CNVRs--C5TRAF1ORsEFEMP2DPF2CD4GAPDHFTLIRF3-
Genes (8): C5, CD4, DPF2, EFEMP2, FTL, GAPDH, IRF3, TRAF1
